Paper: PMC13607072
Gene lists read by software from the paper's tables and supplementary files (Rummagene). Names were converted to human gene symbols, whatever the organism studied; row order is not kept.

Column: v1.xml-Table_4-Target_Gene
Genes (5): BCL2, GAPDH, NLRP3, RIPK1, RIPK3
